Paper: PMC8047153
Gene lists read by software from the paper's tables and supplementary files (Rummagene). Names were converted to human gene symbols, whatever the organism studied; row order is not kept.

Column: fcell-09-642443.nxml--m6A_regulator
Caption: key pathways that regulate the development of HCC are summarized in Figure 3 and **Table 1**  Role of m6A methylome in hepatocarcinogenesisMETTL3METTL14WTAPKIAA1429FTOALKBH5YTHDF1YTHDF2IGFBP3IGF2BP1
Genes (10): IGF2BP1, YTHDF2, IGFBP3, FTO, ALKBH5, VIRMA, WTAP, YTHDF1, METTL14, METTL3
